Paper: PMC7520301
Gene lists read by software from the paper's tables and supplementary files (Rummagene). Names were converted to human gene symbols, whatever the organism studied; row order is not kept.

Column: JCMM-24-9486.nxml--Related_channels_transporters
Caption: in colorectal epithelial cells as well as their pathophysiological function in colorectal cancer (Figure **1**)  Expression, localization and physiological and pathophysiological functions of ion channels and transporters in the normal colorectal epithelium and colorectal cancerAQP1BasolateralCLCN2ApicalSLC26A3SLC4A4SLC9A1
Genes (7): AQP1, AQP3, AQP5, SLC26A3, SLC4A4, SLC9A1, SLC9A3

Column: JCMM-24-9486.nxml--Human_gene_symbol
Genes (5): AQP1, CLCN2, SLC26A3, SLC4A4, SLC9A1
